Paper: PMC5797251
Source: Rummagene, which extracts columns of genes from supplementary tables. Genes are given as human symbols even where the study used another organism, and not in the table's order.

Column: 41467_2017_2790_MOESM5_ESM.xlsx-p_0_01-Supplementary_Data_3_List_of_differentially_expressed_genes_detected_by_RNA-Seq_of_NPCs_derived_from_non-affected_and_CZS-affected_twins
Caption: showed 64 differentially expressed genes (DEGs) (p < 0.001, edgeR exact test, Supplementary Fig. **3**)  Supplementary Data 3
Genes (200): PAG1 ISLR2 GRIN3A EGR2 LHX6 GAP43 SEC14L5 TACR1 AFM SNAI1 NPFFR1 IRX3 TH PRELP WIF1 ABCC4 PGCKA1 COBLL1 SP9 KCNA2 PCSK2 DTX4 SPARCL1 GJA4 GREB1L RERG CPNE7 PDE11A PAX9 DAND5 SLC7A8 LIN28A SCARA5 ALDH1A2 IRX4 VWCE SLC16A10 AWAT2 PTCH1 A2M DMRT2 CDH9 NPY CH25H COL23A1 HLA-B ABTB2 ARHGAP25 SMIM32 HOXC6 IGF1 KCTD19 HOXC10 RTN4RL1 ANKRD18B NPPC CLEC3A HLA-C CDH12 A4GALT HOXA5 OMD SCUBE1 DLX3 NKX2-1 PRTG SLC38A11 RD3 SHISA3 MYOCD CCDC33 OVCH2 NOG EVX1 GAS7 MRAP2 TMEM255A DIO3 MAP1LC3C HOXB1 WNT7A SFRP2 RGS1 HTR2C TMPRSS15 PAX8 BMP3 CRYBA1 FMOD MSX1 BCL11B WSCD2 LHX2 HOXD4 HOXA7 ABCB4 EMILIN3 SOX13 NDNF GRIA2 GJB3 CYP26C1 GABRA2 MRO JAM2 CYP26A1 HOXC5 PTGFR ASCL2 NTS TBX1 SOX3 OPTC GPR78 HOXD3 TRIL CDCP1 CAPN9 MRGPRF MAB21L2 BARHL1 HOXC4 CXCL14 TSPAN18 CA12 DLX1 ADGRD1 PRPH OXTR TENT5C F11R GSX1 SOX9 TPBGL HOXA10 SIX6 ANO1 C16orf82 PARP9 MAOA SH2D3C SCN1A PCDH15 TRIM48 FOXG1 SSUH2 DBX1 PRDM8 FOXL2 MGST1 KANK4 DDIT4L SPRY4 MMP10 NKX3-1 NWD2 PPP1R16B KCNE4 MCHR1 TRIM49B IGFN1 LIMCH1 HTR2A TAFA1 SPTBN5 NR6A1 UBL4B CALY HOXA9 DBX2 CNPY1 GAD2 MOXD1 STC2 OTX2 CALB1 HOXA11 CPZ TRPC6 L1TD1 GRP VAX1 F2RL1 SH3GL2 HOXC8 CRH CLSTN2 INMT TMEM176A ANGPTL1 NR5A2 NRXN3 KCNA5 HS3ST3B1 PCP4 CPB1 NQO1 FOXL2NB RNF43 HOXC9

Column: 41467_2017_2790_MOESM5_ESM.xlsx-p_0_01-Unnamed_5
Caption: showed 64 differentially expressed genes (DEGs) (p < 0.001, edgeR exact test, Supplementary Fig. **3**)  Supplementary Data 3
Genes (201): MMP10 MOXD1 MSX1 SHISA3 KANK4 TH CDH12 GSX1 PRDM8 HOXA5 AWAT2 CNPY1 CA12 HOXD3 SLC16A10 C16orf82 EMILIN3 CALY DTX4 OPTC LHX2 GABRA2 GAP43 RTN4RL1 DDIT4L DBX1 TACR1 NWD2 PTGFR JAM2 INMT DAND5 TRPC6 MGST1 KCNA2 RERG HOXD4 MRGPRF CDCP1 CCDC33 PPP1R16B SLC7A8 SIX6 IRX4 TSPAN18 MAP1LC3C DBX2 LIN28A TPBGL SCARA5 RGS1 COBLL1 EGR2 MAB21L2 MRO COL23A1 STC2 CPB1 HOXC4 GAS7 TRIM49B MCHR1 CDH9 NR6A1 ANGPTL1 HS3ST3B1 WSCD2 WNT7A GRIA2 HOXC10 PGCKA1 OXTR CALB1 ABCC4 PRTG ISLR2 TBX1 LIMCH1 KCNE4 SCUBE1 ALDH1A2 HOXA10 FOXL2NB PRELP PARP9 HOXC5 CPNE7 DIO3 ANKRD18B TENT5C NKX3-1 BARHL1 CLSTN2 OMD PRPH SH2D3C LHX6 CYP26A1 PCP4 HLA-C OTX2 AFM MYOCD HOXC9 CAPN9 VWCE GJA4 SOX3 CH25H CXCL14 PAX8 CRYBA1 TRIM48 KCTD19 DLX1 HOXC8 A2M MAOA SPRY4 F11R HOXA9 ASCL2 HTR2C PCDH15 NPY GPR78 SH3GL2 PCSK2 BMP3 NOG ANO1 PAG1 CYP26C1 HTR2A TAFA1 GRP FOXL2 HOXA7 RD3 GREB1L IGF1 DLX3 NPPC VAX1 NTS OR8S1 CRH SPTBN5 ABTB2 NKX2-1 A4GALT SP9 SLC38A11 NRXN3 OVCH2 SSUH2 GAD2 WIF1 HOXA11 ABCB4 TMPRSS15 IGFN1 HOXB1 EVX1 SPARCL1 GJB3 HOXC6 MRAP2 CPZ NDNF L1TD1 CLEC3A PDE11A BCL11B FOXG1 DRICH1 NQO1 GRIN3A HLA-B FMOD SCN1A TRIL PAX9 ARHGAP25 SOX9 UBL4B DMRT2 F2RL1 SEC14L5 SNAI1 SOX13 TMEM255A IRX3 NR5A2 NPFFR1 RNF43 ADGRD1 TMEM176A KCNA5 PTCH1 SFRP2

Column: 41467_2017_2790_MOESM6_ESM.xlsx-Annotation-Input_ID; 41467_2017_2790_MOESM6_ESM.xlsx-Annotation-Gene_Symbol
Caption: RNA sequencing (RNA-Seq) analysis of DZ twins-derived NPCs prior to ZIKV infection showed 6**4**  Supplementary Data 4
Genes (47): PTCH1 CYP26C1 KANK4 SHISA3 HOXD3 PAG1 HOXC9 HOXC4 SCN1A TMEM176A GREB1L PRELP SPARCL1 TRIM48 NPPC CCDC33 SCUBE1 LHX2 DDIT4L CLSTN2 RTN4RL1 NPY ADGRD1 OPTC SFRP2 SCARA5 CXCL14 HLA-C EGR2 GAP43 NTS ISLR2 HOXC6 FOXG1 NKX3-1 RERG PDE11A MYOCD SP9 HOXC10 CRH PAX8 NDNF WNT7A HOXA9 CAPN9 SLC38A11

Column: 41467_2017_2790_MOESM4_ESM.xlsx-Sheet1-Supplementary_Data_2_Genes_previously_associated_with_Mendelian_microcephaly
Caption: in genes related to Mendelian inherited microcephaly or syndromes associated with microcephaly (Supplementary Data **2**)  Supplementary Data 2
Genes (101): CEP63 PPP1R15B PCLO ATRX MSMO1 AP4M1 SLC25A19 ORC6 CEP152 NHEJ1 WDR62 TUBB2B AFG2A ANKLE2 PAFAH1B1 KIFBP ATR SLC2A1 CDK5RAP2 BUB1B CRIPT RTTN KNL1 SLC1A4 EFTUD2 POMT1 ARFGEF2 NIPBL TRAPPC9 KIF11 ZEB2 STIL RBBP8 PNKP TBC1D20 PLEKHG2 RAB3GAP1 CDT1 CKAP2L HMGB3 TUBGCP6 PHC1 TUBB3 CENPE TSEN34 NBN TSEN54 MRE11 PLK4 MED17 CEP135 DYRK1A ASXL3 TSEN2 PCNT TRMT10A ZNF335 KATNB1 CDK6 WWOX DNM1L COX7B TUBGCP4 TCF4 CPAP VRK1 ASPM RAD50 PYCR2 MCPH1 MECP2 FOXG1 SASS6 CTNNB1 DHCR7 RAB3GAP2 WDR73 STAMBP CDKL5 ORC4 LIG4 CASK ORC1 SLC9A6 PQBP1 IER3IP1 AKT3 RARS2 THOC6 CENPF CDC6 NDE1 ATRIP RAB18 NR2E1 XRCC4 NIN MFSD2A UBE3A DIAPH1 MYCN
